Paper: PMC13754855 (part 2 of 2)
Source: Rummagene, which extracts columns of genes from supplementary tables. Genes are given as human symbols even where the study used another organism, and not in the table's order.

Column: 41467_2026_77709_MOESM5_ESM.xlsx-MYOD-ensembl_gene_id
Genes (846): A2M, A4GALT, ABCA3, ABCA6, ABCA9, ABCB1, ABCB9, ABCC9, ABTB2, ACP3, ACTC1, ADAM12, ADAM19, ADAM8, ADAMTS1, ADAMTS2, ADCY7, ADGRE2, ADGRG6, ADRA1D, AFF3, AGA, AGER, AGFG2, AGMAT, AHR, AIM2, AK5, AKAP6, AKR1B1, AKR1C3, ALDH5A1, AMPD3, AMZ1, ANKRD1, ANKRD18B, ANKRD36B, ANKRD44, ANO4, ANTXR1, AP1AR, APBB1IP, APOBEC3G, APOL1, APOL6, AQP3, ARHGAP20, ARHGDIB, ARHGEF2, ARHGEF6, ARL4C, ARRDC3, ARRDC4, ARSG, ARSI, ASPHD2, ASS1, ATF3, ATOH8, ATP2B1, ATP8B1, AVPI1, B2M, B3GNT5, B4GALNT4, BAALC, BAIAP2, BAIAP2L1, BATF2, BBC3, BCAM, BCL2L11, BCL3, BEGAIN, BEX1, BIRC2, BIRC3, BKGD, BMP2, BMP4, BRI3BP, BST2, BTG1, C11orf96, C1GALT1, C1QTNF1, C1R, C1S, C3, C3AR1, C4orf36, CABLES1, CACNA1C, CACNG8, CADM1, CAMK1D, CAPN3, CCDC184, CCDC74A, CCDC81, CCDC85A, CCL2, CCL20, CCL5, CCL7, CCN2, CCN5, CCNA1, CD248, CD34, CD55, CD68, CD82, CD83, CDCA7, CDCP1, CDH13, CDH15, CDH2, CEACAM19, CEBPD, CEBPG, CELF2, CEND1, CENPV, CEP112, CEP131, CFAP263, CFH, CGA, CH25H, CHDH, CHRM2, CHRNA1, CHRNB1, CHST11, CHST15, CHST2, CLDN1, CLDN11, CLGN, CLMB, CLU, CMKLR1, CMKLR2, CMPK2, CNIH2, CNN1, COL11A1, COL15A1, COL1A1, COL4A6, CORO6, COTL1, COXFA4L3, CPE, CPT1B, CREB5, CREBRF, CRISPLD2, CSF3, CSGALNACT1, CSRNP3, CTSK, CTSS, CTXN1, CXCL1, CXCL2, CXCL3, CXCL5, CXCL6, CXCL8, CYP1B1, DAAM2, DACH1, DAPK1, DBNDD1, DCHS1, DCLK2, DCN, DDAH1, DDIT3, DDIT4, DDX60, DDX60L, DEPDC7, DGAT2, DHCR24, DHCR7, DHFR2, DHRS11, DHRS13, DHRS2, DHX58, DIO2, DMBT1, DNAJB9, DNER, DNHD1, DNM1, DRC10, DTX3L, DTX4, DUSP13B, DUSP4, DUSP8, DYSF, EDARADD, EDNRA, EDNRB, EFHC1, EFNA1, EFNB1, EHD3, EHF, ELF3, ELFN2, EML5, ENC1, ENO3, ENOX1, ENPP2, EPB41, EPHA5, EPHB3, EPSTI1, ERAP1, ERCC6, ERN1, ETNK2, ETS2, ETV7, EVA1A, EVI2A, EVI2B, EYA1, EYA4, F2RL2, F3, FADS2, FAHD2B, FAM110B, FAM151B, FAM171A1, FAM180A, FAM20A, FAM229A, FAM24B, FBLN5, FBLN7, FBXO32, FBXO43, FBXO48, FCRLA, FER1L6, FERMT1, FGD6, FGF5, FHL1, FLT1, FMNL1, FOLR3, FOS, FOXD2, FOXO6, FRMPD4, FST, FUT8, FXYD6, FYN, FZD1, FZD4, FZD8, G0S2, GAL3ST4, GALNT10, GALNT5, GALNT7, GAS1, GBP1, GBP2, GBP4, GCAT, GCHFR, GCNT1, GDF15, GDNF, GFPT2, GIMAP2, GJA5, GLCCI1, GLI2, GLIS3, GM2A, GMPR, GNAZ, GNG4, GOLGA8B, GPR183, GPR85, GPRASP2, GPRC5B, GRAMD1C, GRIP2, GSAP, GSTM3, GUCY1B1, GXYLT2, H1-4, H2AC6, HBP1, HDAC11, HECW2, HELZ2, HERC5, HERC6, HES7, HEY1, HEYL, HGF, HLA-A, HLA-B, HLA-C, HLA-F, HLX, HMCN1, HNMT, HTRA1, IER3, IFI16, IFI27, IFI35, IFI44, IFI44L, IFI6, IFIH1, IFIT1, IFIT2, IFIT3, IFIT5, IFITM1, IGF2, IGFBP2, IGFBP3, IGFBP5, IL11, IL13RA2, IL1A, IL1B, IL20RB, IL21R, IL27RA, IL32, IL37, IL4I1, IL6, IMPA2, INHBA, INHBE, INPP5A, IRAG1, IRAK2, IRF1, IRF7, IRS2, ISG15, ISG20, ITGA1, ITGA10, ITGA11, ITGA7, ITGA8, ITGB8, JAM2, JPH2, KATNAL2, KAZALD1, KCNAB3, KCNIP3, KCNJ2, KCNJ8, KCNN3, KDELR3, KDM1B, KDM7A, KIAA1217, KIAA1549L, KIF13B, KIF5A, KIF6, KITLG, KLF11, KLF5, KLHDC7B, KLHDC9, KLHL2, KLHL29, KLHL41, KRT18, KRT7, KRT80, KRT81, KRT86, KRTAP1-5, KRTAP2-3, KYNU, LACC1, LAMA4, LAP3, LAPTM5, LAYN, LBH, LCE2A, LGALS3BP, LGALS9, LGMN, LHX9, LIF, LIMD2, LMOD1, LOXL2, LOXL4, LRRC17, LRRC8E, LRRN4CL, LURAP1L, LXN, LYPD3, LZTS1, MACIR, MAFF, MAMDC2, MAMLD1, MAMSTR, MANSC1, MAP2K6, MAP3K5, MAP3K7CL, MAP7, MAPK11, MARCHF3, MARCHF4, MAST1, MATN2, MB21D2, MCM10, MCOLN3, MCTP1, MDGA1, MEGF6, MEST, MFSD2A, MILR1, MLF1, MLPH, MMD, MME, MMP14, MMP3, MN1, MSC, MSX2, MTSS1, MUC1, MUSK, MX1, MX2, MYBL1, MYCL, MYL11, MYLIP, MYO5B, MYORG, NAMPT, NDRG4, NEIL1, NFASC, NFATC2, NFE2L1, NFE2L3, NFIA, NFIL3, NFKB2, NFKBIA, NFKBIZ, NGF, NGFR, NHSL2, NIPAL1, NKX3-1, NKX3-2, NLRC5, NME4, NMI, NMT2, NNMT, NOG, NPR3, NPY, NR1D1, NR4A2, NREP, NRG1, NRGN, NRP2, NT5DC2, NTNG2, NUPR1, OAS1, OAS2, OAS3, OASL, OLFM2, OLFM4, OLFML2A, OSBP2, OSR2, OTULINL, OXTR, P2RX6, P3H2, PAG1, PALMD, PANX2, PAPPA, PARP10, PARP12, PARP14, PARP9, PBXIP1, PC, PCGF5, PCYOX1L, PCYT2, PDE1C, PDE3A, PDE4B, PDE4D, PDK1, PDK4, PDLIM3, PEAR1, PECAM1, PELI1, PFKFB2, PGF, PHACTR1, PHLDA1, PIANP, PID1, PIEZO2, PIGZ, PIK3CD, PITHD1, PITX1, PITX2, PLA2G4C, PLA2G6, PLA2R1, PLAU, PLCB1, PLCD4, PLD1, PLEKHA4, PLEKHG4, PLPP4, PLPPR4, PLSCR1, PLXNA2, PMAIP1, PNMA2, PNPT1, PNRC1, PODN, POLN, POPDC1, POU2F2, PPARG, PPM1H, PPM1K, PPP1R15A, PPP1R3G, PPP3CC, PRAG1, PREX1, PRKAA2, PRKAR2B, PRKCH, PROSER2, PRR7, PRRG4, PRRT2, PRSS12, PRSS3, PRXL2A, PSD3, PSG5, PTGES, PTGFR, PTPRB, PTPRE, PTPRF, PYCR3, PYROXD2, RAB3B, RAB40B, RAB6B, RAB7B, RAC3, RARRES2, RASGRP3, RASSF4, RBM47, RBPJ, RDH10, RELN, RESF1, RFLNB, RFX8, RGCC, RGS10, RGS16, RGS5, RHBDF2, RHOD, RIGI, RIPOR3, RNF144B, RNF149, RNF150, RNF152, RNF19B, RNF213, RNFT2, RPS6KA5, RRAD, RSAD2, RSPO3, RTN2, RTN4RL1, RTP4, RUNDC3B, SAA1, SAA2, SAMD12, SAMD5, SAMD9, SAMD9L, SAMHD1, SAT1, SCARF2, SCD5, SCG2, SCLY, SCN9A, SCUBE3, SDC1, SDC2, SDCBP2, SECTM1, SEMA3C, SEMA6A, SERPINB7, SERPINE1, SERPINE2, SERPINF1, SERPING1, SFXN2, SGCA, SGCD, SGMS2, SH2D6, SH3BGRL2, SH3GL2, SH3RF2, SHFL, SHROOM3, SIX1, SIX2, SIX4, SLAMF7, SLC12A7, SLC15A3, SLC16A6, SLC1A1, SLC1A4, SLC22A15, SLC22A4, SLC25A10, SLC31A2, SLC35F3, SLC38A11, SLC38A4, SLC39A14, SLC39A8, SLC43A2, SLC43A3, SLC46A1, SLC46A3, SLC4A3, SLC4A8, SLC5A3, SLC6A15, SLC6A9, SLC7A5, SLC7A7, SLC9A7, SLFN5, SLIT2, SLITRK6, SMAD1, SMARCD3, SMIM10, SMOX, SNAI1, SNED1, SNORC, SNRNP25, SNTB1, SORL1, SP100, SP110, SPHK1, SPHKAP, SPOCD1, SPRY1, SQOR, SRPX2, SSTR1, ST8SIA5, STAC3, STAT1, STAT2, STC1, STC2, STEAP1, STEAP1B, STEAP2, STK32B, STON2, STRA6, STRIP2, SULF1, SUSD6, SUV39H2, SYNPO2L, SYPL2, SYT7, TACR1, TAGLN, TAP1, TAP2, TBX15, TCF7L1, TCP11L2, TENT5B, TENT5C, TFPI2, TGFBR1, TGIF1, TGM2, THBS2, THEM6, THEMIS2, THSD4, THY1, TIE1, TIMM8A, TLR3, TMEM121, TMEM132A, TMEM140, TMEM158, TMEM171, TMEM26, TMEM37, TMEM38A, TMEM47, TMEM79, TMT1A, TNFAIP2, TNFAIP3, TNFAIP6, TNFRSF1B, TNFSF10, TNFSF13B, TNFSF14, TNFSF9, TNIK, TNIP1, TNNC1, TNNT1, TNNT2, TNS4, TPM1, TRANK1, TRIB3, TRIM22, TRIM36, TRIM47, TRIM55, TRIM69, TRIM72, TRIM8, TRMT9B, TRNP1, TSC22D3, TSPAN13, TTC9, TTN, TUB, TXNIP, TYMP, UBALD2, UBASH3B, UBE2L6, UCN2, UCP2, UGCG, UHRF1, UNC13D, UNC5B, USP18, USP54, VCAN, VEGFA, VNN1, VSTM4, VWA5A, WARS1, WFDC1, WNK4, WNT5B, WNT9A, WTAP, XAF1, XYLT1, ZC3H12A, ZC3H12C, ZCCHC2, ZEB2, ZNF215, ZNF385D, ZNF469, ZNF521, ZSWIM4

Column: 41467_2026_77709_MOESM5_ESM.xlsx-MYOD-Gene
Genes (848): A2M, A4GALT, ABCA3, ABCA6, ABCA9, ABCB1, ABCB9, ABCC9, ABTB2, ACP3, ACTC1, ADAM12, ADAM19, ADAM8, ADAMTS1, ADAMTS2, ADCY7, ADGRE2, ADGRG6, ADRA1D, AFF3, AGA, AGER, AGFG2, AGMAT, AHR, AIM2, AK5, AKAP6, AKR1B1, AKR1C3, ALDH5A1, AMPD3, AMZ1, ANKRD1, ANKRD18B, ANKRD36B, ANKRD44, ANO4, ANTXR1, AP1AR, APBB1IP, APOBEC3G, APOL1, APOL6, AQP3, ARHGAP20, ARHGDIB, ARHGEF2, ARHGEF6, ARL4C, ARRDC3, ARRDC4, ARSG, ARSI, ASPHD2, ASS1, ATF3, ATOH8, ATP2B1, ATP8B1, AVPI1, B2M, B3GNT5, B4GALNT4, BAALC, BAIAP2, BAIAP2L1, BATF2, BBC3, BCAM, BCL2L11, BCL3, BEGAIN, BEX1, BIRC2, BIRC3, BKGD, BMP2, BMP4, BRI3BP, BST2, BTG1, C11orf96, C1GALT1, C1QTNF1, C1R, C1S, C3, C3AR1, C4orf36, CABLES1, CACNA1C, CACNG8, CADM1, CAMK1D, CAPN3, CCDC184, CCDC74A, CCDC81, CCDC85A, CCL2, CCL20, CCL5, CCL7, CCN2, CCN5, CCNA1, CD248, CD34, CD55, CD68, CD82, CD83, CDCA7, CDCP1, CDH13, CDH15, CDH2, CEACAM19, CEBPD, CEBPG, CELF2, CEND1, CENPV, CEP112, CEP131, CFAP263, CFH, CGA, CH25H, CHDH, CHRM2, CHRNA1, CHRNB1, CHST11, CHST15, CHST2, CLDN1, CLDN11, CLGN, CLMB, CLU, CMKLR1, CMKLR2, CMPK2, CNIH2, CNN1, COL11A1, COL15A1, COL1A1, COL4A6, CORO6, COTL1, COXFA4L3, CPE, CPT1B, CREB5, CREBRF, CRISPLD2, CSF3, CSGALNACT1, CSRNP3, CTSK, CTSS, CTXN1, CXCL1, CXCL2, CXCL3, CXCL5, CXCL6, CXCL8, CYP1B1, DAAM2, DACH1, DAPK1, DBNDD1, DCHS1, DCLK2, DCN, DDAH1, DDIT3, DDIT4, DDX60, DDX60L, DEPDC7, DGAT2, DHCR24, DHCR7, DHFR2, DHRS11, DHRS13, DHRS2, DHX58, DIO2, DMBT1, DNAJB9, DNER, DNHD1, DNM1, DRC10, DTX3L, DTX4, DUSP4, DUSP8, DYSF, EDARADD, EDNRA, EDNRB, EFHC1, EFNA1, EFNB1, EHD3, EHF, ELF3, ELFN2, EML5, ENC1, ENO3, ENOX1, ENPP2, EPB41, EPHA5, EPHB3, EPSTI1, ERAP1, ERCC6, ERN1, ETNK2, ETS2, ETV7, EVA1A, EVI2A, EVI2B, EYA1, EYA4, F2RL2, F3, FADS2, FAHD2B, FAM110B, FAM151B, FAM171A1, FAM180A, FAM20A, FAM229A, FAM24B, FBLN5, FBLN7, FBXO32, FBXO43, FBXO48, FCRLA, FER1L6, FERMT1, FGD6, FGF5, FHL1, FLT1, FMNL1, FOLR3, FOS, FOXD2, FOXO6, FRMPD4, FST, FUT8, FXYD6, FYN, FZD1, FZD4, FZD8, G0S2, GAL3ST4, GALNT10, GALNT5, GALNT7, GAS1, GBP1, GBP2, GBP4, GCAT, GCHFR, GCNT1, GDF15, GDNF, GFPT2, GIMAP2, GJA5, GLCCI1, GLI2, GLIS3, GM2A, GMPR, GNAZ, GNG4, GOLGA8B, GPR183, GPR85, GPRASP2, GPRC5B, GRAMD1C, GRIP2, GSAP, GSTM3, GUCY1B1, GXYLT2, H1-4, H2AC6, HBP1, HDAC11, HECW2, HELZ2, HERC5, HERC6, HES7, HEY1, HEYL, HGF, HLA-A, HLA-B, HLA-C, HLA-F, HLX, HMCN1, HNMT, HTRA1, IER3, IFI16, IFI27, IFI35, IFI44, IFI44L, IFI6, IFIH1, IFIT1, IFIT2, IFIT3, IFIT5, IFITM1, IGF2, IGFBP2, IGFBP3, IGFBP5, IL11, IL13RA2, IL1A, IL1B, IL20RB, IL21R, IL27RA, IL32, IL37, IL4I1, IL6, IMPA2, INHBA, INHBE, INPP5A, IRAG1, IRAK2, IRF1, IRF7, IRS2, ISG15, ISG20, ITGA1, ITGA10, ITGA11, ITGA7, ITGA8, ITGB8, JAM2, JPH2, KATNAL2, KAZALD1, KCNAB3, KCNIP3, KCNJ2, KCNJ8, KCNN3, KDELR3, KDM1B, KDM7A, KIAA1217, KIAA1549L, KIF13B, KIF5A, KIF6, KITLG, KLF11, KLF5, KLHDC7B, KLHDC9, KLHL2, KLHL23, KLHL29, KLHL41, KRT18, KRT7, KRT80, KRT81, KRT86, KRTAP1-5, KRTAP2-3, KYNU, LACC1, LAMA4, LAP3, LAPTM5, LAYN, LBH, LCE2A, LGALS3BP, LGALS9, LGMN, LHX9, LIF, LIMD2, LMOD1, LOXL2, LOXL4, LRRC17, LRRC8E, LRRN4CL, LURAP1L, LXN, LYPD3, LZTS1, MACIR, MAFF, MAMDC2, MAMLD1, MAMSTR, MANSC1, MAP2K6, MAP3K5, MAP3K7CL, MAP7, MAPK11, MARCHF3, MARCHF4, MAST1, MATN2, MB21D2, MCM10, MCOLN3, MCTP1, MDGA1, MEGF6, MEST, MFSD2A, MILR1, MLF1, MLPH, MMD, MME, MMP14, MMP3, MN1, MSC, MSX2, MTSS1, MUC1, MUSK, MX1, MX2, MYBL1, MYCL, MYL11, MYLIP, MYO5B, MYORG, NAMPT, NDRG4, NEIL1, NFASC, NFATC2, NFE2L1, NFE2L3, NFIA, NFIL3, NFKB2, NFKBIA, NFKBIZ, NGF, NGFR, NHSL2, NIPAL1, NKX3-1, NKX3-2, NLRC5, NME4, NMI, NMT2, NNMT, NOG, NPR3, NPY, NR1D1, NR4A2, NREP, NRG1, NRGN, NRP2, NT5DC2, NTNG2, NUPR1, OAS1, OAS2, OAS3, OASL, OLFM2, OLFM4, OLFML2A, OSBP2, OSR2, OTULINL, OXTR, P2RX6, P3H2, PAG1, PALMD, PANX2, PAPPA, PARP10, PARP12, PARP14, PARP9, PBXIP1, PC, PCGF5, PCYOX1L, PCYT2, PDE1C, PDE3A, PDE4B, PDE4D, PDK1, PDK4, PDLIM3, PEAR1, PECAM1, PELI1, PFKFB2, PGF, PHACTR1, PHLDA1, PIANP, PID1, PIEZO2, PIGZ, PIK3CD, PITHD1, PITX1, PITX2, PLA2G4C, PLA2G6, PLA2R1, PLAU, PLCB1, PLCD4, PLD1, PLEKHA4, PLEKHG4, PLPP4, PLPPR4, PLSCR1, PLXNA2, PMAIP1, PNMA2, PNPT1, PNRC1, PODN, POLN, POPDC1, POU2F2, PPARG, PPM1H, PPM1K, PPP1R15A, PPP1R3G, PPP3CC, PRAG1, PREX1, PRKAA2, PRKAR2B, PRKCH, PROSER2, PRR7, PRRG4, PRRT2, PRSS12, PRSS3, PRXL2A, PSD3, PSG5, PTGES, PTGFR, PTPRB, PTPRE, PTPRF, PYCR3, PYROXD2, RAB3B, RAB40B, RAB6B, RAB7B, RAC3, RARRES2, RASGRP3, RASSF4, RBM47, RBPJ, RDH10, RELN, RESF1, RFLNB, RFX8, RGCC, RGS10, RGS16, RGS5, RHBDF2, RHOD, RIGI, RIPOR3, RNF144B, RNF149, RNF150, RNF152, RNF19B, RNF213, RNFT2, RPS6KA5, RRAD, RSAD2, RSPO3, RTN2, RTN4RL1, RTP4, RUNDC3B, S1PR3, SAA1, SAA2, SAMD12, SAMD5, SAMD9, SAMD9L, SAMHD1, SAT1, SCARF2, SCD5, SCG2, SCLY, SCN9A, SCUBE3, SDC1, SDC2, SDCBP2, SECTM1, SEMA3C, SEMA6A, SERPINB7, SERPINE1, SERPINE2, SERPINF1, SERPING1, SFXN2, SGCA, SGCD, SGMS2, SH2D6, SH3BGRL2, SH3GL2, SH3RF2, SHFL, SHROOM3, SIX1, SIX2, SIX4, SLAMF7, SLC12A7, SLC15A3, SLC16A6, SLC1A1, SLC1A4, SLC22A15, SLC22A4, SLC25A10, SLC31A2, SLC35F3, SLC38A11, SLC38A4, SLC39A14, SLC39A8, SLC43A2, SLC43A3, SLC46A1, SLC46A3, SLC4A3, SLC4A8, SLC5A3, SLC6A15, SLC6A9, SLC7A5, SLC7A7, SLC9A7, SLFN5, SLIT2, SLITRK6, SMAD1, SMARCD3, SMIM10, SMOX, SNAI1, SNED1, SNORC, SNRNP25, SNTB1, SOD2, SORL1, SP100, SP110, SPHK1, SPHKAP, SPOCD1, SPRY1, SQOR, SRPX2, SSTR1, ST8SIA5, STAC3, STAT1, STAT2, STC1, STC2, STEAP1, STEAP1B, STEAP2, STK32B, STON2, STRA6, STRIP2, SULF1, SUSD6, SUV39H2, SYNPO2L, SYPL2, SYT7, TACR1, TAGLN, TAP1, TAP2, TBX15, TCF7L1, TCP11L2, TENT5B, TENT5C, TFPI2, TGFBR1, TGIF1, TGM2, THBS2, THEM6, THEMIS2, THSD4, THY1, TIE1, TIMM8A, TLR3, TMEM121, TMEM132A, TMEM140, TMEM158, TMEM171, TMEM26, TMEM37, TMEM38A, TMEM47, TMEM79, TMT1A, TNFAIP2, TNFAIP3, TNFAIP6, TNFRSF1B, TNFSF10, TNFSF13B, TNFSF14, TNFSF9, TNIK, TNIP1, TNNC1, TNNT1, TNNT2, TNS4, TPM1, TRANK1, TRIB3, TRIM22, TRIM36, TRIM47, TRIM55, TRIM69, TRIM72, TRIM8, TRMT9B, TRNP1, TSC22D3, TSPAN13, TTC9, TTN, TUB, TXNIP, TYMP, UBALD2, UBASH3B, UBE2L6, UCN2, UCP2, UGCG, UHRF1, UNC13D, UNC5B, USP18, USP54, VCAN, VEGFA, VNN1, VSTM4, VWA5A, WARS1, WFDC1, WNK4, WNT5B, WNT9A, WTAP, XAF1, XYLT1, ZC3H12A, ZC3H12C, ZCCHC2, ZEB2, ZNF215, ZNF385D, ZNF469, ZNF521, ZSWIM4
